Source: Rummagene, which extracts columns of genes from supplementary tables. Genes are given as human symbols even where the study used another organism, and not in the table's order.

Genes (11): DMBX1, CEBPA, ALX4, ONECUT1, RBPJL, HINFP, ZNF132, CEBPB, JUND, ZNF35, MLXIPL
Column: 41420_2021_403_MOESM3_ESM.docx-0-Transcription_factor
Caption: 4F. The single-cell trajectory-related TF and their regulated genes are listed in Supplementary Table **3**  Supplementary Table. 3

Genes (68): PCK1, PGRMC1, GJB1, TPT1, RPL11, TMSB10, EFNA1, FTL, MST1, RACK1, ETFB, PAH, CFB, NDUFA2, RPS5, RPS13, AGT, IGFBP1, APOA1, FABP1, DUSP23, DCPS, APOC3, VTN, SOD1, TXNIP, ASGR1, RPL36, APOB, NDUFA13, RBP4, AMBP, DCXR, HSPA5, HNRNPA2B1, SAT2, GPX2, RPL13A, ITM2B, SERPINA3, AKR1C1, CFHR1, RARRES2, POLD4, RPS9, EID1, AKR1C2, TMEM176A, S100A10, AKR1C3, COX8A, CST3, AGXT, HPN, GLMP, NUCLEOLIN, SERPINF2, H2AC20, SERPINA6, RPL37, HSPB1, SAT1, SDF2L1, APCS, NDUFB7, APOA2, A1BG, MRPL24
Column: 41420_2021_403_MOESM3_ESM.docx-0-Gene
Caption: 4F. The single-cell trajectory-related TF and their regulated genes are listed in Supplementary Table **3**  Supplementary Table. 3

Paper: PMC7814056
